Paper: PMC3466557 (part 6 of 7)
Gene lists read by software from the paper's tables and supplementary files (Rummagene). Names were converted to human gene symbols, whatever the organism studied; row order is not kept.

Column: cc-11-3472-s05.xls-CDDP_-_C2-CER_-_CdCl2-Unnamed_2
Genes (81): ABCC3, ABTB3, ADCY3, AGPAT3, AKR1C1, ANXA11, AOPEP, ASPH, ATP1B1, ATP2A2, B4GALT4, BIRC5, BRCA1, CAMK2N1, CD24, CD99L2, CIT, CPLX2, CYB5A, CYP24A1, DCBLD2, DPY19L1, E2F1, E2F2, EML4, EPAS1, EPN2, GADD45A, GAL3ST1, GALNT14, GDF15, GINS2, GRB14, GSR, H2BC15, H4C2, H4C3, H4C4, HGD, HNRNPA2B1, ID1, IGFBP3, INHBB, ITGB1, KCTD1, KRT18, LGR4, LRRC20, MALL, MCM3, MCM5, MCM6, MCM7, MLPH, MSH6, NFIA, NNMT, NRIP1, NRP1, NUCKS1, NUPR1, PBX1, PCSK5, PELO, PHKB, PLCE1, PLCXD1, PMAIP1, RAB21, RDX, RSPO3, SAPCD2, SAT1, SERTAD1, TBCD, TESC, TKT, TNFRSF1A, TNS3, UHRF1, ZNF195

Column: cc-11-3472-s03.xls-CDDP-specific_12h-Symbol
Genes (1205): A1CF, AASDHPPT, AATF, ABCC2, ABHD12, ABR, ACAD8, ACBD6, ACER3, ACOT13, ACOT2, ACSS2, ACTG1, ACTN1, ACTN4, ACTR2, ACTR3, ADAM10, ADAM9, ADCY9, ADD1, ADD3, ADK, ADO, ADPRS, ADRB2, AGL, AHNAK, AHNAK2, AIG1, AIRIM, AK3, AK5, AKAP13, AKAP8, AKAP8L, AKIP1, ALAS1, ALDH1A3, ALDH1B1, ALMS1, ANAPC10, ANAPC13, ANAPC16, ANKEF1, ANKHD1, ANKIB1, ANKRA2, ANKRD11, ANKRD17, ANKRD28, ANKRD37, ANKS1A, ANO6, ANTXR1, ANXA2, ANXA3, AP1G1, AP2A2, APOE, AR, ARC, ARFIP1, ARHGAP12, ARHGAP21, ARHGAP26, ARHGEF10, ARHGEF10L, ARHGEF12, ARID1B, ARID4B, ARID5A, ARL13B, ARL14EP, ARL4C, ARL6IP5, ARL8B, ARMC5, ARMC9, ARMH3, ARRB2, ARRDC2, ASAP1, ASAP2, ASB6, ASCC1, ASCC3, ASNSD1, ASPH, ASPHD1, ASPM, ASXL1, ATG10, ATG16L2, ATG7, ATMIN, ATP10A, ATP11A, ATP11C, ATP23, ATP2B4, ATP2C1, ATP6AP2, ATPAF2, ATRN, ATRX, AUP1, AVEN, B2M, B3GALT6, B4GALT5, BABAM2, BAGE, BAK1, BBS9, BCAR3, BCL10, BCL2A1, BCL2L2, BCR, BDKRB2, BHLHE40, BICRAL, BLCAP, BORCS5, BORCS7, BPTF, BRD2, BRMS1L, BRPF1, BTBD7, BTF3, BTN2A1, C10orf90, C9orf40, C9orf78, CA12, CALCOCO2, CAMKK1, CAMLG, CAP2, CAPN15, CARD9, CASK, CBLL1, CCDC12, CCDC127, CCDC24, CCDC43, CCDC88A, CCDC90B, CCDC91, CCL20, CCN2, CCNG1, CCNJ, CCNJL, CCNK, CCP110, CD2BP2, CD70, CD83, CDC25C, CDC42BPA, CDC73, CDCA5, CDH1, CDH11, CDK11B, CDK13, CDK9, CDKN1A, CDS2, CDYL, CELF1, CENPH, CENPP, CEP350, CEP43, CEP68, CERT1, CES2, CFL2, CHCHD3, CHCHD6, CHCHD7, CHD7, CHMP4B, CHMP7, CHN1, CHST11, CHST12, CHST7, CHURC1, CITED2, CKAP4, CKB, CLASP1, CLASP2, CLCC1, CLEC2D, CLIP1, CLMP, CLN5, CLP1, CLPB, CLSTN1, CLTC, CMIP, COG1, COL27A1, COL4A2, COL5A2, COMMD10, COP1, COPRS, COQ10A, COQ8A, CPT2, CRADD, CRIM1, CRIP1, CRIP2, CRLF1, CRY2, CSGALNACT1, CST3, CTAGE4, CTBP2, CTDSPL, CTNNBL1, CTNND1, CTR9, CTSV, CUL2, CUL4B, CUX1, CWC27, CXCL3, CXorf38, DAPK1, DAZAP1, DCAF5, DCAF6, DCBLD2, DCP1B, DCTD, DCXR, DDHD2, DDX20, DENND1A, DENND6A, DEPDC7, DET1, DGAT1, DGCR6L, DGKD, DHRS13, DHX35, DIP2B, DMAC2L, DNAJB12, DNAJC10, DNAJC21, DNAJC3, DNM2, DNPEP, DOCK1, DOCK5, DPH6, DPY19L1, DPYSL4, DR1, DRC8, DTNBP1, DTX3, DUS1L, DUSP11, DUSP6, DYNC2I1, DYRK1A, DYRK2, DZIP3, E2F4, E2F7, EHBP1, EHD1, EHMT1, EID3, EIF3A, EIF3C, EIF4E, EIF4E2, EIF4EBP1, EIF4G3, ELAC1, ELL3, ELOA, ELP4, EMG1, EMILIN2, EML1, ENAH, ENOX2, EPB41L1, EPB41L5, EPHB2, EPM2AIP1, EPS8L2, ERBIN, ERCC1, ESF1, ESS2, EVI5, EVL, EXO5, EXOC4, EXT1, EYA4, F2RL2, FAAP24, FABP5, FAF1, FAM120A, FAM120C, FAM168A, FAM43B, FAM53C, FAM89B, FANCC, FARP1, FAS, FASTKD5, FAU, FBRS, FBXL5, FBXL6, FBXO22, FBXW11, FBXW7, FGF2, FGFBP3, FGFR1OP2, FHIP2B, FIRRM, FKBP7, FLNB, FLYWCH1, FNBP1L, FNDC3B, FOXA3, FOXD2, FOXL2, FOXN3, FOXO1, FOXP1, FRAS1, FRMD8, FRYL, FSTL3, FUT8, FZD9, FZR1, GABARAPL2, GABPB2, GABRB3, GAK, GALNT10, GALNT2, GALNT7, GAMT, GART, GATAD2A, GBE1, GBX2, GCLM, GCNT3, GFOD1, GIGYF2, GLG1, GLIPR2, GLRX, GNA12, GNAZ, GNB1, GNB1L, GNG4, GNL3L, GOLGA3, GOLM2, GP1BB, GPAT4, GPATCH11, GPATCH8, GPC6, GPR107, GPR39, GPT2, GPX1, GRB2, GRIN2C, GRK2, GRPEL2, GSK3B, GTF2B, GTF2IRD1, GTF3C4, H2AC20, H2AC21, H2BC12L, H2BC14, H2BC15, H2BC26, H2BC5, HACL1, HARS2, HAS3, HAUS3, HAX1, HCCS, HDAC4, HEBP1, HELLS, HERC1, HERC2, HES1, HES2, HES7, HEYL, HIC2, HIPK2, HLA-B, HLA-E, HMGCL, HMGN5, HMOX2, HMX1, HNRNPA0, HNRNPC, HNRNPLL, HNRNPU, HOMER3, HOXC9, HPS3, HS2ST1, HSCB, HSD17B11, HSD17B4, HSPA2, HUS1, IDI2, IFI27, IFI30, IFIT5, IFT43, IFT74, IFTAP, IGF2BP1, IGF2BP2, IGF2BP3, IGSF3, IKBIP, ILRUN, IMMP2L, IMP4, INO80, INPP1, INTS3, INTS4, INTS9, INVS, IP6K2, IRX5, ISCA1, ISG20L2, ITFG1, ITGA6, ITGB1, ITPK1, ITPKA, JADE1, JAK1, KANK1, KANK3, KCNJ14, KCTD10, KCTD20, KDM4C, KHDRBS1, KIAA1143, KIAA1549L, KIAA1586, KIF11, KIF1B, KIF21A, KIRREL3, KLF10, KRT80, KRTAP4-7, KTN1, LARGE1, LARP4B, LARS1, LCLAT1, LCMT1, LCOR, LDLR, LFNG, LGALSL, LGSN, LHFPL2, LHX2, LIF, LIN7C, LLPH, LMBR1, LPCAT1, LRATD2, LRBA, LRIG1, LRP8, LRPPRC, LRRC57, LRRC8E, LSM12, LSS, LYN, LYNX1, LYPLAL1, LYRM4, LZTS2, MAD2L1BP, MAP3K14, MAP3K20, MAP4K4, MAP6D1, MAPK11, MAPKBP1, MATN2, MBNL1, MC1R, MCCC1, MCEE, MCL1, MCUB, MDK, MDM2, ME3, MED13L, MEGF9, MEIS2, MEMO1, MEPCE, MESP1, METTL13, METTL9, MEX3B, MFF, MGA, MGME1, MGST1, MIA, MIA2, MIB2, MICAL2, MICU1, MICU2, MIMS2, MIS18BP1, MITD1, MLF1, MLLT10, MLLT3, MLPH, MLXIP, MNAT1, MORF4L1, MOSPD1, MPDZ, MPPE1, MPRIP, MPZL1, MR1, MREG, MRM1, MRM2, MRPL1, MRPL30, MRPL32, MRPL44, MRPL49, MRPS30, MRTFB, MSH3, MSN, MTA1, MTA2, MTA3, MTCL1, MTERF3, MTHFD1L, MTMR2, MTNAP1, MTR, MTUS1, MYLK, MYO18A, MYO19, MYO9A, N4BP2L2, NAMPT, NANOS1, NAP1L1, NARS2, NAT1, NBEA, NBN, NBPF11, NBPF3, NCBP2, NCOA1, NCOA6, NCOR1, NCOR2, NDE1, NDUFAF1, NDUFAF2, NDUFAF3, NDUFS4, NEBL, NEDD4, NEDD4L, NEFL, NEIL3, NENF, NFATC3, NFIB, NFKBIZ, NHEJ1, NKRF, NKX2-1, NKX2-5, NLRP1, NME7, NMI, NPAS2, NPEPPS, NPHP4, NPM1, NPPC, NPR3, NR1H2, NRCAM, NRDC, NRP1, NSD1, NSD2, NSD3, NSMCE3, NSUN5, NUDT11, NUMB, NUP133, NUP153, NUP35, NUP98, NUTF2, NXF1, OARD1, OGFOD1, OGG1, OLA1, ORC5, ORC6, ORMDL1, OSGIN2, OSR2, OTULINL, OXSM, P2RY2, PAAF1, PACSIN2, PAFAH1B1, PAFAH1B2, PAN3, PANX1, PAPOLA, PARD3, PARN, PARVA, PBX3, PCDHGA7, PCGF5, PCMT1, PCNT, PCNX1, PCYOX1L, PDE4A, PDGFRL, PDLIM2, PDLIM5, PDS5B, PDSS2, PDZD8, PELI3, PEX26, PFDN1, PFN2, PHACTR4, PHAX, PHF14, PHF20, PHLDA2, PHLDB2, PHLPP2, PHPT1, PHTF2, PHYH, PIDD1, PIERCE2, PIEZO1, PIGH, PIM2, PITPNC1, PJA1, PKP4, PLA2G12A, PLEKHA1, PLEKHA6, PLEKHF1, PLEKHO2, PLK3, PLPP1, PLPP3, PLRG1, PLXNB2, PML, PMM2, PMPCB, POLA1, POLG2, POLH, POLR1C, POLR2D, POLR2H, POLR3B, POLR3GL, POM121, POTEM, POU2F1, POU5F1, PPCS, PPFIA1, PPFIBP1, PPHLN1, PPIF, PPIP5K2, PPM1D, PPM1J, PPP1R12A, PPP1R12B, PPP1R14B, PPP1R3C, PPP2CB, PPP2R3B, PPP2R5C, PPP2R5E, PPP3CA, PPP6R3, PRDX6, PREP, PREX1, PRICKLE2, PRIM2, PRKAB1, PRKAB2, PRKDC, PRKRIP1, PRMT3, PRRC2B, PRTFDC1, PRX, PSD3, PSIP1, PSMB8, PSMC3IP, PSMF1, PTBP1, PTDSS2, PTGR3, PTP4A1, PTPN13, PTPN14, PTPN4, PTPRA, PTPRM, PUM1, PUM2, PUM3, PUS3, PYCR1, QKI, R3HDM2, RAB11FIP3, RAB2A, RAB3GAP2, RABEP1, RABGAP1, RABGAP1L, RAD23B, RAD54B, RAI1, RALA, RANBP10, RANBP2, RAPGEF6, RARB, RASAL2, RB1, RBBP6, RBM22, RBM38, RBM4, RBMS1, RBMXL1, RBPJ, RDH10, REEP2, REEP3, RETSAT, RFFL, RFK, RGS3, RHBDD2, RHBDF1, RHOBTB2, RHOD, RIC8A, RILP, RIN1, RMDN3, RMND5B, RNF113B, RNF13, RNF146, RNF213, RNF4, RNF6, RNFT2, ROBO1, ROCK1, RPH3AL, RPL10A, RPL15, RPLP1, RPP25, RPP38, RPRD1A, RPRML, RPS2, RPS3A, RPS6KA3, RPS6KB1, RPS6KC1, RRAD, RRBP1, RRM2B, RRP15, RSRC1, RTL5, RTTN, SACK1H, SACS, SAFB, SAMD11, SAP130, SAP18, SASH1, SAV1, SBDS, SCAF11, SCAMP3, SCAND1, SCFD2, SCHIP1, SCML1, SCNM1, SCRN1, SDC4, SDE2, SDF2, SEC11A, SEC22A, SEC23A, SEC23IP, SEC61A1, SELENOI, SELENOO, SEMA3B, SEMA3C, SERGEF, SESN1, SETD2, SETMAR, SF3B3, SFI1, SFSWAP, SGCB, SGMS1, SH2D2A, SH3D19, SHLD2, SHROOM1, SIDT2, SIL1, SIMC1, SKA2, SKAP2, SLC10A4, SLC12A4, SLC20A2, SLC22A3, SLC25A13, SLC25A15, SLC25A24, SLC25A28, SLC25A4, SLC2A14, SLC30A1, SLC31A2, SLC35F3, SLC39A11, SLC41A1, SLC4A11, SLC4A4, SLC52A1, SLC61A1, SLC71A2, SLC7A1, SLC7A6OS, SLMAP, SLTM, SMAD2, SMARCA2, SMARCC1, SMC5, SMCHD1, SMG8, SMIM3, SMOC1, SMS, SNRNP27, SNUPN, SNX13, SNX14, SNX24, SNX6, SOCS3, SOCS6, SOX17, SPAST, SPATS2L, SPCS3, SPEN, SPINT2, SPPL3, SPRED1, SPRTN, SPSB1, SRBD1, SREBF1, SRP19, SRPK2, SRPRB, ST7, STAG1, STAG2, STAU1, STAU2, STK10, STK25, STK39, STOM, STX18, STX8, STYXL1, SUPT4H1, SUPT7L, SUSD1, SYNCRIP, SYNDIG1, TACC2, TAF1B, TAF9, TANC1, TARBP1, TASP1, TATDN1, TBC1D1, TBC1D16, TBCA, TBCC, TBCD, TBCE, TBL1XR1, TBL1Y, TBX1, TCAP, TCEAL8, TCF25, TCF4, TEAD1, TECPR2, TENM2, TENT5A, TFAM, TGM2, THADA, THAP10, THAP2, THAP3, THAP4, THSD1, THUMPD1, THUMPD2, TIA1, TIMM8A, TIMP1, TJP1, TLCD3A, TLK2, TM2D2, TM4SF20, TM7SF2, TM9SF3, TMBIM1, TMC5, TMED1, TMED3, TMED9, TMEM106B, TMEM116, TMEM128, TMEM135, TMEM158, TMEM184C, TMEM222, TMEM33, TMEM51, TMEM64, TMEM68, TMOD3, TNFAIP1, TNFRSF10A, TNFRSF14, TNRC6B, TOB1, TOM1L2, TOP1, TOR1A, TP53RK, TPST1, TRAF4, TRAPPC12, TRAPPC3, TRAPPC9, TREX1, TRIM32, TRIM35, TRIM44, TRIP12, TRRAP, TSPAN5, TSPAN6, TSPYL1, TTC3, TTC7A, TTC7B, TUBGCP3, TULP4, TUSC1, TUT4, TXNDC9, TXNL4B, TYSND1, TYW1, UACA, UBALD1, UBAP2, UBE2D2, UBE2E2, UBE2E3, UBE2G1, UBE2G2, UBE2L3, UBR1, UBR7, ULK3, UPF2, USP13, USP24, USP40, USP47, USP48, USP9X, UTP20, UTP23, VAC14, VAMP8, VAPA, VAPB, VASN, VAV2, VCF1, VDR, VEGFC, VMO1, VMP1, VPS13A, VPS13C, VPS54, VRK1, VWCE, WAC, WAPL, WASHC3, WDFY2, WDR1, WDR33, WDR43, WDR59, WDR7, WDR70, WDR74, WHAMM, WNK1, WNT3, WNT7B, WWC2, WWC3, WWOX, XPC, YBX3, YME1L1, YWHAZ, ZBTB17, ZBTB38, ZC3H4, ZC3H8, ZCCHC10, ZCCHC14, ZDHHC14, ZDHHC20, ZDHHC4, ZFAT, ZFHX3, ZFX, ZGPAT, ZKSCAN1, ZMIZ1, ZMYM4, ZMYND8, ZNF148, ZNF222, ZNF224, ZNF254, ZNF280A, ZNF283, ZNF30, ZNF317, ZNF337, ZNF419, ZNF425, ZNF430, ZNF436, ZNF480, ZNF493, ZNF503, ZNF525, ZNF562, ZNF578, ZNF580, ZNF584, ZNF598, ZNF600, ZNF609, ZNF618, ZNF680, ZNF71, ZNF714, ZNF722, ZNF746, ZNF761, ZNF79, ZNF830, ZNF85, ZNG1A, ZNG1B, ZNHIT3, ZP3, ZPR1, ZRANB3, ZUP1, ZWILCH, ZZEF1

Column: cc-11-3472-s03.xls-CDDP-specific_24h-Symbol
Genes (653): AASDHPPT, ABCC5, ABR, ABRACL, ACBD4, ACSS2, ACTA2, ACTB, ACTC1, ACTG1, ADAMTSL5, ADAP2, ADI1, ADK, ADORA2B, ADRM1, AHNAK, AIG1, AK3, AK5, AKAP8, AKT2, ALDH1A3, ALDH1B1, ALMS1, AMZ2, ANKRA2, ANKRD11, ANKRD39, ANKS1A, ANO6, ANTXR1, AP2A2, AP3S1, APBB1, ARFGEF3, ARHGAP33, ASAP2, ASPH, ATG4B, ATMIN, ATP6AP2, AUP1, AVEN, AVP, B2M, BAALC, BAK1, BAMBI, BATF3, BAX, BCL2A1, BFSP1, BHLHE23, BMP8A, BORCS7, BRMS1L, BYSL, C14orf119, C17orf75, C1orf122, C2CD4B, C9orf78, CABLES1, CACNA1B, CACNA1I, CALD1, CAMKK2, CAPG, CAPZB, CASK, CASP8, CAV3, CCDC24, CCDC43, CCNG1, CCNJ, CCNK, CCS, CCZ1B, CD151, CD47, CD70, CDC42, CDC42EP5, CDC42SE2, CDH1, CDH2, CDH24, CDH4, CDKAL1, CDKN1A, CEACAM1, CES2, CFAP65, CHCHD3, CHCHD6, CHST12, CHST14, CHST7, CIB1, CIMAP1D, CKB, CLCC1, CLDN23, CLEC16A, CLEC2D, CLMP, CLP1, CMIP, CMSS1, COG1, COL5A1, COMMD10, COMMD3, COP1, COPRS, COQ10A, COX6A2, CPT2, CRIP2, CRLF1, CSGALNACT1, CST5, CTBP1, CTBP2, CTR9, CWC27, CXCL3, CXorf38, CYB5R1, CYFIP2, CYP1A2, CYP4F2, DCBLD2, DDX20, DDX21, DDX54, DEAF1, DENND2D, DGAT1, DGCR6, DGCR6L, DIMT1, DLGAP3, DNAJC21, DOCK3, DPH6, DPYSL4, DRAM1, DRAXIN, DSTYK, DTWD1, DTX3, DUSP11, DUSP15, DUX4, E2F7, E4F1, EBI3, EFNA1, EGR1, EI24, EIF2AK4, EIF4A1, EIF4EBP1, EIF4EBP2, ELMO2, ELP4, EN2, ENKD1, ENOX2, EPHB2, EPN3, ERCC1, ERGIC1, EVL, EXOSC1, EXT1, EZR, F2RL2, FABP5, FAF1, FAM199X, FAM234A, FAM43B, FANCC, FAS, FAU, FBXL17, FBXL6, FBXO22, FGF18, FGFBP3, FGFR1, FHIP2B, FLNB, FLVCR1, FLYWCH1, FOCAD, FOXA3, FOXB1, FOXL2, FOXP1, FOXQ1, GABARAPL2, GABRB3, GADD45GIP1, GALR3, GAMT, GBE1, GDF11, GDNF, GGT6, GLI1, GLIPR2, GNAZ, GP1BB, GPATCH11, GPN3, GPR150, GPR153, GPR156, GPRASP2, GPSM3, GREB1, GRIN1, GRIN2C, GRIN2D, GSDME, GTF2IRD1, GTF3C4, GTPBP3, GXYLT1, H2AC11, H2AC14, H2AC15, H2AC17, H2AJ, H2BC14, H2BC26, H2BC3, H2BC9, HAGHL, HAUS3, HAX1, HCCS, HES2, HES7, HEYL, HGSNAT, HIBADH, HIC2, HIPK2, HLA-A, HLA-B, HLA-C, HMOX2, HRK, HROB, HSD17B1, HSP90AB1, HYAL3, IDH2, IER5, IFI27L1, IFI30, IFIT1, IKBIP, IL20RB, IL27RA, IMMP2L, IMPDH2, INPP1, INPP5A, INTS13, IRGC, IRS1, ITGB1, ITPK1, JADE2, JUP, KANK3, KAZALD1, KCNMA1, KCTD9, KIAA1191, KIAA1586, KISS1R, KLHL7, KLK3, KMT2C, KREMEN2, KRTAP4-7, LAMA5, LARS1, LBH, LBX1, LCE2C, LCE5A, LGALS1, LGALSL, LGR4, LINGO1, LMF2, LMNA, LPCAT1, LRP3, LRRC40, LRRC57, LYNX1, LYRM4, LZTS2, MAFA, MAN1B1, MAP6D1, MAPK11, MAPKAPK3, MAPRE1, MAT2B, MAVS, MCAT, MCCC2, ME1, MEAK7, MESP1, MEX3D, MGME1, MGST1, MICU1, MIMS2, MISO1, MKNK2, MLKL, MPHOSPH10, MR1, MRGPRF, MRPL32, MRPL37, MRPL44, MRPS24, MT-CYB, MTHFD1L, MTO1, MUC2, MYH14, MYO1E, NANOS1, NAPG, NBEA, NCBP2, NDUFA6, NDUFAF1, NDUFAF2, NDUFS4, NDUFV3, NEDD4, NEFL, NEMF, NENF, NETO2, NEUROG1, NEUROG3, NFE2L3, NKD2, NKX2-5, NKX2-8, NLRX1, NME7, NOL7, NOPCHAP1, NPBWR1, NPM1, NR1H2, NRG1, NRSN2, NSUN4, NSUN5, NUB1, NUDT11, NUDT18, NUDT21, OGFOD1, OLA1, OPLAH, ORC6, OSR2, OTUD7A, OTULINL, P2RY2, PALS1, PARD3, PARD6G, PARP3, PCBP4, PCCA, PCNP, PCSK1N, PDCD4, PEX10, PFKL, PHLDA2, PHLDA3, PHOX2A, PHPT1, PHYH, PI4KA, PIDD1, PIGL, PIM2, PITRM1, PLCL2, PLEKHA1, PLEKHF1, PLPPR2, PLXNB2, PML, POLH, POLR1H, POLR3GL, PPIF, PPM1D, PPP1CB, PPP1R11, PPP1R14B, PPP1R9A, PPP2CB, PPP2R2D, PPP3CA, PRDM11, PREX1, PRG2, PRKAB1, PRKAB2, PRKCA, PRM3, PROCR, PRPSAP2, PRR15, PRR3, PRR5, PRR7, PSD3, PSMB8, PSMC6, PSME1, PTAFR, PTK2, PTP4A1, PYCARD, RAB14, RAB4A, RABGAP1L, RAX2, RBM22, RBM28, RBM3, RBM39, RBM5, RBMXL1, RDH10, REEP2, REEP5, RETSAT, REXO2, RFK, RHBDF1, RHOD, RILP, RIN1, RNF141, RNF167, RNPEP, RPL13, RPL23A, RPP25, RPS19, RPS24, RRAD, RSRC1, RTL5, SAA1, SAP18, SCARF2, SCRT2, SEC22A, SEC61A1, SEMA3B, SEMA6B, SEMA6C, SERF1A, SERF1B, SERGEF, SESN1, SF3A3, SF3B3, SH2D2A, SIDT2, SIL1, SINHCAF, SLC10A4, SLC12A2, SLC12A4, SLC13A2, SLC22A3, SLC25A15, SLC26A1, SLC35E3, SLC35F3, SLC41A3, SLC4A11, SLC52A1, SLC61A1, SLC7A6, SLCO1B3, SMIM3, SMN1, SNAPC5, SNRNP27, SNX21, SOX1, SOX17, SOX3, SOX8, SP110, SP3, SP5, SPATA2L, SPEF1, SPEM2, SPP1, SPPL2B, SPRR2G, ST8SIA2, STK25, STOM, STX6, STX8, STXBP3, SUPT7L, SURF2, SUSD6, SYN1, SYNGR4, SYNPO, TAF10, TAF11, TAF3, TAF9, TAFA5, TBKBP1, TBL1Y, TCF25, TEX30, TFAM, TFB2M, THADA, THAP4, THSD1, THUMPD2, TIMM8A, TIMP1, TLX2, TM4SF1, TM4SF5, TM7SF2, TMBIM1, TMEM14C, TMEM158, TMEM51, TMEM64, TMEM68, TMEM92, TMTC3, TNFAIP1, TNFRSF10A, TNFRSF14, TNK2, TNXB, TOMM7, TOR1A, TP53I3, TP53RK, TRABD, TRAPPC3, TRAPPC5, TRIM35, TRIP6, TSLIG3C, TSPYL1, TTC7A, TUBB6, TULP4, TXNDC9, TXNL4B, TYSND1, TYW1, UBE2L6, UBE4A, UCHL1, UQCRB, UROD, USB1, UTF1, UTS2R, VAMP3, VAMP8, VAV2, VCF1, VCL, VEGFC, VMO1, VMP1, VWCE, WDR70, WIZ, WNT6, WNT7B, WSB2, XKR8, XPC, YBX3, ZC3H12A, ZCCHC3, ZDHHC4, ZFPM1, ZGPAT, ZMIZ1, ZNF205, ZNF224, ZNF239, ZNF254, ZNF283, ZNF30, ZNF337, ZNF383, ZNF417, ZNF467, ZNF480, ZNF492, ZNF575, ZNF579, ZNF584, ZNF609, ZNF680, ZNF71, ZNF714, ZNF722, ZNF771, ZNF786, ZNF85, ZP3, ZRANB3

Column: cc-11-3472-s03.xls-C2-CER-specific_12h-Symbol
Genes (1290): A1BG, AADAC, AAMDC, ABCA3, ABCD3, ABCG2, ABHD16B, ACAT2, ACBD5, ACP1, ACSL3, ACTB, ACY1, ADH5, ADI1, AFTPH, AGMAT, AGO2, AGPAT1, AGPAT5, AGR2, AGRN, AHCY, AK2, AKAP12, AKR1B1, AKR1B10, ALDH3A1, ALDH5A1, ALG1, ALG6, ALG8, AMD1, AMN, AMOTL2, ANAPC1, ANAPC11, ANAPC15, ANKS6, ANP32E, ANXA13, AP3D1, APBB2, APEH, API5, APMAP, APRT, AQP11, ARAP1, ARF5, ARFGAP3, ARG2, ARHGEF39, ARID5B, ARL1, ARL16, ARL6IP4, ARMC7, ARMCX3, ARPC1A, ASB1, ASIC1, ASRGL1, ATF2, ATOSA, ATP1B3, ATP5F1A, ATP5F1D, ATP5F1E, ATP5IF1, ATP5ME, ATP5MF, ATP5MG, ATP5MK, ATP5PD, ATP5PF, ATP5PO, ATXN2L, ATXN3, AURKAIP1, AURKB, B3GNT5, B4GALT2, B4GALT3, BABAM1, BACH1, BAG2, BAG6, BANF1, BATF3, BAX, BBS12, BCAP31, BCAR1, BCCIP, BCL6, BCLAF1, BCR, BDH2, BDKRB1, BEND7, BET1, BEX3, BID, BIN1, BKGD, BLOC1S1, BMP6, BNIP1, BNIP3L, BOLA2, BRD9, BRI3BP, BRK1, BTG1, BUD23, C15orf40, C19orf33, C1QBP, C21orf58, C2CD2L, C3, C3orf18, C5, C5orf24, C9orf40, CA9, CABP7, CACTIN, CANX, CAPN13, CAPRIN2, CARNMT1, CASP7, CBL, CBR1, CBS, CBX1, CBX3, CBX5, CCDC112, CCDC174, CCDC28A, CCDC50, CCDC66, CCDC80, CCND1, CCNDBP1, CCNG2, CCNL1, CCPG1, CCT5, CCT6A, CCT7, CD300A, CD46, CD55, CD59, CD86, CDC25A, CDC34, CDC42EP2, CDCA3, CDCA7, CDK2AP2, CDK5, CDK7, CDKN1C, CDKN3, CDR2, CDV3, CENPM, CENPN, CENPU, CEP250, CEP57, CFH, CFHR3, CGB1, CGRRF1, CHCHD1, CHCHD2, CHEK2, CHID1, CHML, CHMP2A, CHMP5, CIMAP1D, CIRBP, CISH, CKLF, CKS1B, CLASRP, CLCN3, CLDN1, CLDN11, CLDN12, CLDN3, CLGN, CLIC4, CMPK1, CMTM3, CMTM6, CMTM7, CNNM4, CNOT7, CNPY2, CNTNAP2, COA1, COCH, COG5, COL11A2, COMMD3, COMMD4, COPE, COPS2, COPZ1, COQ3, COTL1, COX17, COX18, COX20, COX4I1, COX5A, COX5B, COX6B1, COX6C, COX7A2, COX7B, COX7C, COXFA4, CPNE8, CPT1A, CREB3L4, CRISPLD2, CRLF3, CSNK1A1, CSNK1D, CSNK2A2, CSNK2B, CSTF2, CSTF2T, CSTF3, CTC1, CUTA, CXCL3, CYB5B, CYC1, CYCS, CYLD, CYRIA, CYSTM1, DAAM1, DAB2, DALRD3, DBI, DCAF10, DCAF13, DCAKD, DCTN3, DCTN6, DDB1, DDX10, DDX21, DDX50, DECR1, DENR, DERL1, DERL2, DHCR24, DHFR, DHRS4, DHX9, DLGAP4, DMTF1, DNAJC12, DOLK, DONSON, DORIP1, DPH3, DRD2, DSP, DSTN, DUSP4, DYNC1I2, DYNLRB1, DYNLT3, DYRK4, EARS2, EBNA1BP2, EBP, EBPL, ECH1, ECHDC1, ECHS1, EDARADD, EDEM3, EEF1A1, EEF1E1, EFCAB14, EGLN2, EGLN3, EHD4, EI24, EID1, EIF1, EIF2A, EIF2AK3, EIF4A1, EIF4A2, EIF4B, EIF4H, ELAVL1, ELF3, ELOB, ELOC, ELP2, ELP6, EMC3, EMILIN3, ENO1, ENOSF1, ENTREP1, ENY2, EPC1, EPHX1, EPHX2, ERBB2, ERH, ERICH5, ESYT2, ETFB, ETFDH, ETHE1, ETS2, EWSR1, EXOC7, EXOSC2, EXOSC7, FADS1, FAM131A, FAM199X, FAM216A, FAM241A, FAM50A, FAM76B, FANCC, FANCE, FANCL, FASTKD1, FBL, FBXL4, FBXO16, FBXO2, FBXO32, FBXO42, FBXO7, FBXO9, FDPS, FERRY3, FGL1, FIBP, FIP1L1, FIS1, FKBP1A, FKBP3, FLCN, FMC1, FNTA, FOXC1, FOXM1, FRAT2, FRMD4A, FST, FTMT, FTSJ3, FXYD2, FYB1, FZD5, GAB2, GABARAPL1, GABRE, GALK1, GALNT11, GANAB, GAREM1, GATA6, GATAD1, GATD1, GCC2, GET1, GFM1, GGCX, GH2, GINS3, GIPR, GIT2, GK, GKAP1, GLA, GMEB1, GMNN, GMPPA, GMPPB, GNA13, GNAI3, GNB5, GNPNAT1, GOLGA2, GOLGA5, GOLGA6B, GOLGA8A, GOLGA8F, GOLGB1, GOLPH3L, GON7, GOT1, GPI, GPR78, GPSM1, GPX2, GPX4, GRAMD1C, GRPEL1, GSTO1, GSTP1, GTF2E2, GTF2H5, GTF3A, GTF3C6, GTPBP2, GTPBP4, GTPBP6, H2AC20, H2AC21, H2BC17, H3-3A, H3-3B, H3-4, H3C1, H3C12, H3C14, H3C2, H3C3, H3C6, H3C7, H4C11, HACD1, HAGH, HARS1, HAUS1, HAUS6, HAUS8, HBP1, HCFC1R1, HDAC1, HDAC2, HDAC5, HDDC2, HDHD2, HDLBP, HECA, HENMT1, HEXB, HEXIM2, HGS, HHIPL2, HIBCH, HIGD1A, HINT1, HK2, HKDC1, HLTF, HMBS, HMGB1, HMGN1, HMGN2, HMGN3, HMGN4, HNRNPD, HPF1, HPS1, HRK, HS1BP3, HSBP1, HSD17B10, HSPA13, HSPBP1, HSPD1, HTATIP2, IBTK, ICMT, IDH3B, IFT27, IGBP1, IGFBP1, IGFBP7, IL18, IL1R2, IL6R, ILF2, INF2, ING1, ING3, INHBA, INO80E, INSIG2, INTS10, INTS13, IQGAP1, IRF2, ISG20, ISOC2, ITCH, ITGAE, ITM2C, ITSN2, JKAMP, JMJD1C, JOSD2, JPT1, JPT2, KATNA1, KBTBD11, KCMF1, KCNK1, KCNS3, KDELR2, KDM3A, KDSR, KHDRBS3, KHK, KHNYN, KHSRP, KIAA0319, KIAA1191, KIAA2013, KIDINS220, KIF11, KIZ, KLC1, KLF11, KLF4, KLF6, KLHL36, KMT2A, KRABD4, KRT10, KRT18, KRT8, KRT83, L3HYPDH, L3MBTL2, LAPTM4B, LARP1B, LCE1A, LCE3B, LDAF1, LDAH, LDHA, LDHB, LETMD1, LGALS1, LGALS2, LGALS8, LHPP, LIN37, LMAN1, LMNA, LMNTD2, LMO7, LNX2, LPIN1, LPIN2, LPXN, LRFN1, LRPAP1, LRRC2, LRRC37B, LRRC41, LSM1, LSM3, LSM4, LSM5, LSM7, LTBP4, LUC7L3, LYPLA1, MAGEA2, MAGED1, MAGED2, MAGEF1, MAN2B1, MANEAL, MAP3K10, MAP3K8, MAP4K5, MARCKSL1, MBD3, MDH2, MDM4, MECP2, MED29, MED4, MESD, METTL27, MEX3C, MFRP, MFSD12, MGST2, MGST3, MIB1, MICAL1, MICALL2, MICOS10, MICOS13, MIF, MINDY2, MIPEP, MIX23, MLYCD, MMP1, MMP10, MNT, MOCOS, MORN2, MPC2, MPDU1, MPHOSPH6, MRFAP1, MRFAP1L1, MRPL10, MRPL11, MRPL13, MRPL17, MRPL20, MRPL24, MRPL28, MRPL35, MRPL4, MRPL42, MRPL51, MRPL53, MRPS11, MRPS15, MRPS18C, MRPS21, MRPS24, MRTO4, MSANTD3, MSRB1, MSRB2, MT-CO1, MT-ND2, MTERF4, MTFR2, MTHFD2, MTMR1, MTMR3, MTPN, MXD1, MXI1, MYCBP, MYO15B, N4BP3, NAGK, NAMPT, NAPRT, NAXE, NBR1, NCK1, NCKAP5L, NCLN, NDST2, NDUFA1, NDUFA10, NDUFA11, NDUFA6, NDUFA7, NDUFA9, NDUFAF5, NDUFB2, NDUFB3, NDUFB4, NDUFB6, NDUFB7, NDUFB8, NDUFB9, NDUFC1, NDUFS3, NDUFS5, NDUFS6, NDUFS7, NDUFS8, NEDD8, NELFA, NFIL3, NFU1, NGLY1, NHP2, NIBAN1, NIPSNAP1, NIT1, NKD2, NMD3, NME1, NME2, NME4, NOB1, NOL11, NOL12, NOL6, NOLC1, NPTX1, NR1D1, NR1D2, NR2F6, NR4A3, NRAS, NREP, NSF, NSMCE1, NT5C, NT5C3A, NTHL1, NTN4, NTS, NUB1, NUCB2, NUCLEOLIN, NUDT1, NUDT16L1, NUDT21, NUDT6, NUDT9, NUP50, NUS1, OAS3, OAT, OAZ1, OCLN, OGA, OPA1, OPTN, ORC4, OSBP, OSBPL10, OSBPL6, OSTC, OTOF, OTUD1, P2RY6, PABPC1L, PACC1, PAFAH1B3, PAIP2, PALLD, PARK7, PARP6, PBLD, PCBD1, PCDH9, PCNX2, PCYOX1, PDAP1, PDCD5, PDCL3, PDE4DIP, PDIA3, PDK4, PDSS1, PDXK, PEBP1, PERP, PGAM1, PGK1, PGM2L1, PGM3, PHB1, PHC2, PHF10, PHF21A, PIGA, PIK3R5, PILRB, PJA2, PLAGL2, PLAUR, PLCB2, PLCG2, PLD1, PLPP6, PMM1, PMPCA, PMVK, PNKD, PNPLA7, PNPLA8, PNRC1, POLR1D, POLR2B, POLR2C, POLR2L, POLR3C, POLR3D, POLR3H, POMP, POP4, PPCDC, PPDPF, PPIA, PPIAL4A, PPID, PPIL1, PPIL2, PPM1F, PPP1CA, PPP1R7, PPP2R2A, PPP2R5B, PPP6R1, PPT1, PRAME, PRDM4, PRDX1, PRDX3, PRDX4, PRDX5, PRELID3A, PRKAG2, PRKX, PRMT1, PRMT2, PROS1, PRPF31, PRPF38A, PRPH, PRPS1L1, PRR15L, PRR5, PRRC1, PRXL2A, PSAT1, PSEN1, PSEN2, PSMA3, PSMA5, PSMA6, PSMA7, PSMB1, PSMB2, PSMB3, PSMB4, PSMB5, PSMB6, PSMC1, PSMC3, PSMC5, PSMD12, PSMD2, PSMD6, PSME3, PSPC1, PSPH, PTGR1, PTGS2, PTOV1, PTP4A2, PTPN11, PTPN18, PTPN21, PTPRH, PTTG2, PURB, PVR, PXMP4, QPCT, RAB11A, RAB11FIP4, RAB11FIP5, RAB18, RAB1A, RAB26, RAB39B, RAB3IL1, RAB43, RAB4A, RAB5IF, RABAC1, RABGEF1, RABGGTB, RABIF, RABL6, RALA, RAN, RAP1GAP, RAP2C, RAPH1, RARS1, RASEF, RASSF2, RB1CC1, RBCK1, RBM17, RBM22, RBM8A, RCL1, RFNG, RFT1, RFX5, RFXANK, RGPD5, RHBDL3, RHOA, RHOV, RHPN1, RIDA, RIGI, RIOK3, RIPK2, RMC1, RNASE4, RNASEH1, RNASEH2B, RNASEH2C, RNASET2, RNF14, RNF157, RNF167, ROM1, RPA2, RPA4, RPAIN, RPL10, RPL10A, RPL12, RPL13, RPL13A, RPL18A, RPL28, RPL35, RPL6, RPL7, RPL9, RPS14, RPS19BP1, RPS26, RRAS, RRAS2, RRP12, RRP1B, RRP7A, RSL1D1, RSPH3, RTCA, RTEL1, RTN4RL1, RUBCN, RUVBL1, RWDD2A, RWDD4, S100A10, S100A3, S100A4, SACK1D, SAMD10, SAP30BP, SAR1A, SARS2, SCAMP5, SCLY, SCO1, SCP2, SCYL2, SDCBP, SDHAF3, SDHB, SDHD, SEC11C, SEC14L1, SEC14L4, SEC23B, SEC24D, SEC31A, SELENBP1, SELENOS, SELENOT, SEMA6C, SERBP1, SERF2, SERINC1, SERPINB8, SF3A1, SFRP1, SFRP4, SGK3, SH3BGRL, SH3BGRL3, SH3BP5, SH3GLB1, SHC2, SHMT1, SINHCAF, SIRPA, SIRT1, SKA2, SKIC3, SKP1, SLC20A1, SLC22A5, SLC25A14, SLC25A29, SLC25A3, SLC25A36, SLC27A1, SLC33A1, SLC33A2, SLC35B2, SLC38A2, SLC38A6, SLC39A13, SLC39A8, SLC45A4, SLIRP, SLIT1, SLK, SLPI, SMAD4, SMC1A, SMG1, SMIM11, SMIM14, SMIM29, SMIM7, SMNDC1, SMPDL3A, SMUG1, SNF8, SNN, SNRPA1, SNRPC, SNRPD2, SNRPE, SNRPF, SNRPG, SNU13, SNURF, SNX2, SNX5, SOD1, SORD, SP100, SPDL1, SPEG, SPIRE1, SPTBN1, SPTLC2, SREK1IP1, SRP54, SRP9, SRSF10, SRSF2, SRSF5, SRSF6, SRSF9, SSB, SSBP1, ST3GAL1, ST3GAL5, STARD13, STARD3NL, STAT4, STK26, STK38L, STOML2, STRAP, STX1A, STX5, STXBP3, SUB1, SUCLG1, SULF2, SULT1A2, SULT1A3, SUMO2, SUMO3, SUN1, SUPT16H, SUPT5H, SUSD2, SUV39H2, SUZ12, SYF2, SYNE1, SYVN1, TACC3, TAF15, TAF1A, TAF1D, TAFA5, TAGLN2, TALDO1, TARBP2, TARDBP, TBC1D14, TBC1D23, TBC1D3, TBPL1, TCP1, TCP11L1, TDP2, TEF, TEFM, TEX10, TF, TFG, TFPI2, TGDS, TGOLN2, THBS1, THEM5, THRA, TICRR, TIMM23, TIMM8B, TIMMDC1, TIPRL, TJP1, TM4SF1, TM4SF18, TM9SF2, TMA7, TMBIM4, TMCO1, TMED10, TMEFF2, TMEM140, TMEM147, TMEM14B, TMEM186, TMEM205, TMEM208, TMEM263, TMEM37, TMEM39A, TMEM50A, TMEM86B, TMEM98, TMF1, TMPO, TMSB4X, TMX1, TMX2, TNFAIP8, TNFRSF25, TNIP1, TNKS, TNR, TOMM40L, TOMM5, TPI1, TPM1, TPM3, TRAIP, TRAPPC4, TRIB1, TRIM11, TRIM25, TRIM4, TRIM6, TRIP11, TRIR, TRMT5, TRMU, TRUB1, TSG101, TSLIG1, TSPAN3, TSPAN4, TSPAN6, TSR1, TTC13, TTC28, TTLL3, TUBA1B, TUBA1C, TUBA4A, TUFM, TULP3, TXN, TXN2, TXNDC17, TXNL4A, U2AF1, UBAC1, UBE2C, UBE2D1, UBE2F, UBE2I, UBE2N, UBE2S, UBE2V1, UBL5, UBOX5, UBP1, UBQLN2, UFD1, UFSP2, UGCG, UHRF2, ULK1, UNKL, UPP1, UQCR10, UQCR11, UQCRC1, UQCRFS1, UQCRH, UQCRQ, URB1, UROS, USP16, USP18, USP31, USP35, UTP25, UXS1, VAT1, VCF2, VCP, VDAC1, VIM, VPS28, VPS35, VPS37D, VRK2, WARS2, WDR1, WDR18, WDR3, WDR33, WDR41, WDR45, WDR77, WDR82, WDR97, WIPI1, WIPI2, WNT2B, WTAP, XBP1, XPOT, XRCC5, YAF2, YBX1, YEATS2, YIPF4, YJU2B, YME1L1, YPEL2, YPEL4, YWHAB, YWHAE, YWHAQ, ZBED1, ZBED5, ZBTB21, ZBTB35, ZC2HC1A, ZC3H6, ZCCHC17, ZCCHC2, ZCCHC7, ZDHHC16, ZFAND2B, ZFAND5, ZFAND6, ZFP62, ZMPSTE24, ZNF133, ZNF227, ZNF354A, ZNF524, ZNF552, ZNF555, ZNF587, ZNF596, ZNF629, ZNF697, ZNF707
